Paper: PMC12467097
Source: Rummagene, which extracts columns of genes from supplementary tables. Genes are given as human symbols even where the study used another organism, and not in the table's order.

Column: biomolecules-15-01245.nxml-Table_1-Gene
Genes (5): BAD BAX BCL2 BCL2L11 HPRT1
